Paper: PMC3483146
Gene lists read by software from the paper's tables and supplementary files (Rummagene). Names were converted to human gene symbols, whatever the organism studied; row order is not kept.

Column: pone.0047249.s004.pdf-0-GeneID
Caption: We selected the 20 greatest PTEN −/− selective effects (**Table S1**)  List of synthetic candidate hits from siKinome isogenic screen highlighting Nemo-like kinase (NLK) results.(PDF)  Click here for additional data file
Genes (20): SKAP1 EPHB2 TAF1 NLK STRADA TBK1 CDK11A TLR3 PLK4 SPHK2 PTK2B TESK2 DLG3 TESK1 BRDT TNFRSF10A CDKL3 TTK LMTK3 SEPHS2
